Paper: PMC11669356
Source: Rummagene, which extracts columns of genes from supplementary tables. Genes are given as human symbols even where the study used another organism, and not in the table's order.

Column: pgpm-17-573.nxml-Table_1-Affected_Genes_Regions
Genes (8): MAFB MAF CCND1 CCND2 TP53 MAFA MYC CCND3

Column: pgpm-17-573.nxml-Table_2-Gene
Genes (90): MAF IGLL5 MAML2 IRF4 TGDS TENT5C EGR1 ATRX RASA2 BCL7A EZH2 PTPN11 HUWE1 BRAF ACTG1 PRDM1 DNMT3A NFKBIA H1-3 TET2 NF1 KDM6A SP140 LCE1D DUSP2 SAMHD1 RPRD1B CDKN1B H1-5 LTB XBP1 KDM3B CYLD MAML3 ABCA1 DIS3 H1-4 POT1 H2BC12 ARID1A NRAS TRAF3 RPS3A SF3B1 PIM1 NBPF15 EP300 KMT2B KMT2C UBR5 NCOR1 IRF1 IDH2 DTX1 FUBP1 ATM RFTN1 BHLHE41 TP53 ADGRL3 FGFR3 SETD2 PIK3CA KRAS RPL5 CDKN2C CREBBP DUOX2 TCL1A BTG1 ZNF292 MAN2C1 MAFB ABCF1 PIGO IDH1 KDM5C ZFP36L1 KLHL6 PABPC1 RPL10 NFKB2 RB1 LILRA6 TRAF2 PRKD2 CCND1 MAX ARID2 MYH3

Column: pgpm-17-573.nxml-Table_4-Driver_Target
Genes (9): NSD2 BRAF CD200 CD47 IRF4 IDH2 FGFR3 MYC XPO1
